Paper: PMC7359043
Source: Rummagene, which extracts columns of genes from supplementary tables. Genes are given as human symbols even where the study used another organism, and not in the table's order.

Column: fncel-14-00190.nxml--Gene
Caption: 18.0, 11.2, 9.4, and 8.3% (in total 75.1%) of the variability in the dataset. **Table 4**  Factor loadings derived from gene expression data of control and MS WM parenchymaCSF1RRUNX1IRF1IRF4IRF8IFNβJAK2STAT1STAT2IFI16MXAOAS1Cathepsin SHLA-DRACIITACD86CD68MSR1CD163CXCL16NLRP3Caspase 1GBP1GBP2GBP5TNFR1TNFR2IL1βTGFβ1CCL5CCR1CCR2CX3CR1CYBBCYBANRF2GPX1HMOX1TLR2TLR7
Genes (33): CCL5 CCR1 CCR2 CD163 CD68 CD86 CIITA CSF1R CX3CR1 CXCL16 CYBA CYBB GBP1 GBP2 GBP5 GPX1 HLA-DRA HMOX1 IFI16 IRF1 IRF4 IRF8 JAK2 MSR1 NLRP3 OAS1 RUNX1 STAT1 STAT2 TLR2 TLR7 TNFRSF1A TNFRSF1B
